Paper: PMC10923852
Source: Rummagene, which extracts columns of genes from supplementary tables. Genes are given as human symbols even where the study used another organism, and not in the table's order.

Column: 41431_2023_1392_MOESM17_ESM.xlsx-Top_100_DEGs-Unnamed_7
Genes (86): ACTG2, ARL5B, BAG4, C1QL1, CALY, CHGB, COL2A1, DCP2, DDX20, DHX58, DIO3, EVPL, EXOC8, FAM169A, FBXO28, FOXN2, GTF2A1, KBTBD8, KIAA1586, KLHL11, KLHL24, KLHL28, LARP4, LYSMD3, MXD3, MYBL1, MYC, MYNN, NPW, OBI1, PABIR1, PCDHA10, PCMTD1, PDP1, PHOSPHO2, POMK, PPDPF, PTAR1, PTCHD4, PUS7L, RAB26, RBMX, RNF168, RSBN1, SEC24A, SENP5, SEPSECS, SIKE1, SKIL, SLC25A36, SLC36A4, SLC9A6, SOCS4, SYCE1L, TDRD15, THAP2, TIPARP, TLCD4-RWDD3, TMEM170A, TMX3, TNN, TRIM23, TRMT13, UGCG, VAMP2, VCPIP1, WDR89, ZBED8L, ZBTB41, ZFP14, ZNF141, ZNF214, ZNF225, ZNF264, ZNF283, ZNF420, ZNF483, ZNF566, ZNF597, ZNF613, ZNF681, ZNF770, ZNF79, ZNF790, ZNF805, ZNF879

Column: 41431_2023_1392_MOESM18_ESM.xlsx-Panther_protein_class-Unnamed_1
Genes (49): CALY, CHGB, DCP2, DHX58, DIO3, EXOC8, FAM169A, FBXO28, FOXN2, KIAA1586, LYSMD3, MXD3, MYBL1, MYC, MYNN, NPW, OBI1, POMK, PPDPF, PUS7L, RNF168, SEPSECS, SIKE1, SKIL, SYCE1L, THAP2, TIPARP, TMEM170A, TRMT13, WDR89, ZBED8L, ZBTB41, ZFP14, ZNF141, ZNF214, ZNF225, ZNF264, ZNF283, ZNF420, ZNF483, ZNF566, ZNF597, ZNF613, ZNF681, ZNF770, ZNF79, ZNF790, ZNF805, ZNF879

Column: 41431_2023_1392_MOESM19_ESM.xlsx-Reactome_pathways-Unnamed_1
Genes (18): GTF2A1, MYC, SKIL, SOCS4, ZFP14, ZNF141, ZNF214, ZNF225, ZNF264, ZNF420, ZNF483, ZNF566, ZNF597, ZNF613, ZNF681, ZNF770, ZNF79, ZNF790
